Source: Rummagene, which extracts columns of genes from supplementary tables. Genes are given as human symbols even where the study used another organism, and not in the table's order.

Genes (47): PTGS2, DDIT3, STAT3, SLC7A5, CAPG, HRAS, SLC1A5, YY1AP1, TP63, NOX4, LAMP2, SCD, CS, WIPI2, ZFP69B, GSS, FANCD2, MAP3K5, PRDX1, TRIB3, HELLS, FLT3, ACACA, ACSF2, SQLE, BECN1, TF, OXSR1, AURKA, MTOR, GDF15, NQO1, HSF1, CXCL2, SAT1, SLC2A1, MUC1, UBC, MT1G, ACO1, RRM2, PEBP1, HAMP, GOT1, MAPK3, ISCU, DDIT4
Column: fimmu-13-1051273.nxml--Gene
Caption: to identify prognostic genes. The 47 prognostic genes associated with survival are listed in **Table 1**  Univariate Cox regression analysis of ferroptosis-related genes in GSE89749 cohortCSFANCD2GSSMT1GPTGS2SAT1ACO1ACACAPEBP1SQLENQO1SLC1A5GOT1ACSF2NOX4FLT3HRASTFBECN1WIPI2MAPK3YY1AP1HSF1MUC1HELLSSCDSTAT3MTORTP63ISCULAMP2UBCOXSR1DDIT4DDIT3SLC7A5TRIB3ZFP69BGDF15CXCL2HAMPMAP3K5SLC2A1RRM2CAPGAURKAPRDX1

Paper: PMC9887182
